Gene lists read by software from the paper's tables and supplementary files (Rummagene). Names were converted to human gene symbols, whatever the organism studied; row order is not kept.

Genes (8): ACSL4, FTH1, FTL, GPX4, HMOX1, IREB2, MELTF, SLC7A11
Column: mmc1.docx-1-Unnamed_0

Paper: PMC7083890
